Paper: PMC2831891
Gene lists read by software from the paper's tables and supplementary files (Rummagene). Names were converted to human gene symbols, whatever the organism studied; row order is not kept.

Column: 1471-2148-10-31-S1.DOCX-0-Unnamed_0; 1471-2148-10-31.nxml--Unnamed_0
Caption: The scaffold, contig, or accession numbers of the sequences are shown in Supplementary Table S**1**  Additional file 1Nucleotide sequences used for the evaluation of the quality of genomic sequence with low coverage. Accession numbers for the cDNAs (upper) and scaffold, contig, or accession numbers of the genomic sequences (lower) are shown. ND, no data  Click here for file
Genes (7): ATP5F1B, CS, GAPDH, IDH1, MDH2, SDHA, SDHB
